Paper: PMC9636548 (part 5 of 5)
Gene lists read by software from the paper's tables and supplementary files (Rummagene). Names were converted to human gene symbols, whatever the organism studied; row order is not kept.

Column: mmc24.xlsx-Fig7C_24hAm_filteredprediction-id; mmc24.xlsx-Fig7C_24hAm_filteredprediction-Unnamed_15
Caption: S10, S11, S12, S13, S14, S15, S16, S17, S18, S19, S20, S21, S22, S23, **S24**  Table S24. Motifs and predicted kinases identified in all datasets, related to Figure 7
Genes (34): ATM ATR CAMK2A CDK1 CDK2 CDK5 CDK6 CDK7 CLK1 CLK2 CLK3 CLK4 CSNK1G1 GRK2 GRK6 HIPK2 MAP2K1 MAPK1 MAPK13 MAPK3 MAPK8 MAPK9 PAK2 PRKAA1 PRKAA2 PRKCA PRKCB PRKCG PRKDC ROCK1 RPS6KA1 SGK1 SGK3 TTK

Column: mmc24.xlsx-Fig7D_Shared_Am_Exer_prediction-id
Caption: S10, S11, S12, S13, S14, S15, S16, S17, S18, S19, S20, S21, S22, S23, **S24**  Table S24. Motifs and predicted kinases identified in all datasets, related to Figure 7
Genes (99): ACTR2 ATM ATR BARD1 BCKDK BRCA1 CAMK2A CAMK2B CAMK4 CDC42BPG CDK1 CDK2 CDK3 CDK4 CDK5 CDK6 CILK1 CLK1 CLK2 CLK3 CLK4 CSNK1G1 DAPK1 DAPK2 DAPK3 FBXW7 GRK1 GRK2 GRK3 GRK4 GRK5 GRK6 GRK7 HIPK1 HIPK2 MAK MAP2K1 MAP2K2 MAP2K3 MAP2K4 MAP2K5 MAP2K6 MAP2K7 MAPK1 MAPK10 MAPK11 MAPK12 MAPK13 MAPK14 MAPK3 MAPK7 MAPK8 MAPK9 MCPH1 MDC1 MOK MST1 NEK1 NEK11 NEK2 NEK3 NEK4 NLK PAK1 PAK2 PAK3 PAK4 PAK5 PAK6 PAXIP1 PDK2 PIN1 PKD1 PKD2 PRKAA1 PRKAA2 PRKCA PRKCB PRKCG PRKDC ROCK1 ROCK2 RPS6KA1 RPS6KA2 RPS6KA3 RPS6KA6 RPS6KB2 SGK1 SGK2 SGK3 SLK STK10 STK24 STK25 STK26 STK3 TLK1 TLK2 TTK

Column: mmc24.xlsx-Fig7D_SharedAmExer_filteredpred-id; mmc24.xlsx-Fig7D_SharedAmExer_filteredpred-Unnamed_15
Caption: S10, S11, S12, S13, S14, S15, S16, S17, S18, S19, S20, S21, S22, S23, **S24**  Table S24. Motifs and predicted kinases identified in all datasets, related to Figure 7
Genes (13): CAMK2A CDK1 CDK2 CLK2 MAPK1 MAPK3 MAPK8 PAK2 PRKAA1 PRKCA PRKCB RPS6KA1 TTK

Column: mmc24.xlsx-Fig7E_STRING-node; mmc24.xlsx-Fig7E_STRING-node_1
Caption: S10, S11, S12, S13, S14, S15, S16, S17, S18, S19, S20, S21, S22, S23, **S24**  Table S24. Motifs and predicted kinases identified in all datasets, related to Figure 7
Genes (23): ADAM17 CCZ1 CNOT12 DAPK2 EIF4G1 FHOD1 HNRNPA3 INTS1 NCBP1 PPHLN1 PRKACA PRKACB PRKACG RB1CC1 RPS6 RRAD RTN4 SH3BP5L SUN2 SVIL TMPO TRIM28 ZC3HC1

Column: mmc21.xlsx-Fig6D_Humanexercise_AmAcScatter-GeneName; mmc21.xlsx-Fig6D_Humanexercise_AmAcScatter-Human_GeneNames; mmc21.xlsx-Fig6D_AllExerciseAllAmAcScatter-Human_GeneNames
Caption: S7, S8, S9, S10, S11, S12, S13, S14, S15, S16, S17, S18, S19, S20, **S21**  Table S21. Comparison of AmAc and exercise datasets with verified databases and shared canonical pathways and DPPS, related to Figure 6
Genes (7): ACACA DAPK2 FHOD1 HNRNPA3 LARP1 TRA2B TTN

Column: mmc8.xlsx-S_Fig5C_PLK_PKA_network-Symbol
Caption: files for rigor and ease of reproducibility (Tables S2, S3, S4, S5, S6, S7, **S8**)  Table S8. Highly enriched pathway components, related to Figure 2
Genes (23): APC CAPN1 CDC20 CDC7 CHEK2 ESPL1 FBXO5 FZR1 KIF11 KIF23 MSLN PKMYT1 PLK1 PRC1 PTPA PTTG1 RAD21 SLK SMC1A SMC3 STAG2 TGFB1 WEE1
